Paper: PMC7946822
Source: Rummagene, which extracts columns of genes from supplementary tables. Genes are given as human symbols even where the study used another organism, and not in the table's order.

Column: fvets-08-602811.nxml--Gene_symbol
Caption: As shown in **Table 6**  Rearing system and dietary treatment interaction effects on gene expressionHSP90ICAM1IL8IL18TNFIL10IL1RNNFKB1IL1βSTAT3
Genes (6): B2M, ACTB, GAPDH, SDHA, HPRT1, RPL4

Column: fvets-08-602811.nxml--Items
Caption: As shown in **Table 6**  Rearing system and dietary treatment interaction effects on gene expressionHSP90ICAM1IL8IL18TNFIL10IL1RNNFKB1IL1βSTAT3
Genes (8): STAT3, ICAM1, CXCL8, IL10, TNF, IL1RN, IL18, NFKB1
